Paper: PMC9745484 (part 4 of 24)
Source: Rummagene, which extracts columns of genes from supplementary tables. Genes are given as human symbols even where the study used another organism, and not in the table's order.

Column: JCSM-13-3106-s001.xlsx-Sheet1-cluster_2
Caption: and DLK1 and inhibitors of cell cycle (CDKN1C) implicating a satellite‐like cell population (Table **S2**)  Table S2. Enrichment of snSeq clusters  Click here for additional data file
Genes (2006): A2M, AARS1, ABCA1, ABCA10, ABCA12, ABCA3, ABCA6, ABCA8, ABCA9, ABCC9, ABCG1, ABHD3, ABI3BP, ABLIM2, ABLIM3, ACACA, ACADVL, ACAN, ACAT2, ACOT11, ACOX2, ACSL4, ACSM6, ACTA1, ACTA2, ACTB, ACTC1, ACTG1, ACTG2, ACTN2, ACTR3, ACVR2A, ADAM32, ADAMTS1, ADAMTS10, ADAMTS12, ADAMTS19, ADAMTS5, ADAMTS6, ADAMTS7, ADAMTS9, ADAMTSL1, ADAR, ADCY1, ADCY2, ADCYAP1, ADD2, ADD3, ADGRA2, ADGRB3, ADGRE2, ADGRG2, ADGRL1, ADGRL3, ADGRV1, ADIPOR2, ADRA1B, ADSL, AFAP1L1, AFAP1L2, AFF1, AFF2, AFF3, AFG3L2, AGBL1, AGBL3, AGMO, AGTPBP1, AGTR1, AHI1, AIMP2, AK1, AKAP1, AKAP12, AKAP13, AKAP17A, AKAP6, AKNA, AKR1C1, AKT1, AKT3, ALCAM, ALDH1A2, ALDH1L2, ALDH2, ALDH7A1, ALG2, ALKAL2, ALPK3, ALX4, AMOT, AMOTL2, ANAPC10, ANAPC7, ANGPT1, ANGPTL4, ANK1, ANK2, ANK3, ANKRD26, ANKRD33B, ANKRD6, ANKS1B, ANLN, ANO10, ANO4, ANO5, ANOS1, ANPEP, ANTXR1, AP3S1, APBA1, APBB2, APCDD1, APLF, APOE, AR, ARFGEF3, ARHGAP18, ARHGAP20, ARHGAP21, ARHGAP26, ARHGAP28, ARHGAP31, ARHGAP33, ARHGAP42, ARHGAP6, ARHGAP9, ARHGEF10, ARHGEF10L, ARHGEF17, ARHGEF2, ARHGEF26, ARHGEF28, ARHGEF4, ARHGEF40, ARHGEF6, ARID3A, ARID5B, ARK2C, ARL14EP, ARL15, ARL4A, ARLN, ARNT2, ARPP21, ARRB1, ARSJ, ASAP2, ASB1, ASB18, ASB5, ASB9, ASMTL, ASPN, ASRGL1, ASS1, ASTN1, ASTN2, ASXL3, ATAD1, ATCAY, ATF4, ATF5, ATN1, ATOSA, ATP10A, ATP10D, ATP11A, ATP2A1, ATP2B4, ATP2C1, ATP5PD, ATP8A2, ATRNL1, AUTS2, AXIN2, AZIN2, B2M, B3GLCT, B4GALNT3, BAALC, BACH2, BAG1, BAG2, BAHCC1, BARX2, BASP1, BBOF1, BBS9, BCL11A, BCL2L2, BCL6, BCL7C, BEST3, BET1, BEX2, BHLHE40, BHMT, BHMT2, BICC1, BICDL1, BIN1, BLOC1S2, BLTP1, BMAL1, BMP5, BMP7, BMPR1B, BNC2, BOC, BRINP1, BRINP3, BROX, BTG2, BTG3, BTNL2, C12orf60, C12orf75, C1QTNF3, C1orf54, C21orf58, C6, C7, C8orf34, C9, CA10, CA11, CAAP1, CACHD1, CACNA1A, CACNA1B, CACNA1C, CACNA1E, CACNA1G, CACNA1S, CACNA2D1, CACNA2D3, CACNB1, CACNG4, CACYBP, CADM1, CADM2, CADPS, CADPS2, CALCRL, CALD1, CALN1, CAMK1D, CAMTA1, CAP2, CAPN3, CAPN6, CAPRIN2, CARMIL1, CARS1, CASK, CASP6, CASQ2, CASS4, CASZ1, CATSPERE, CBR4, CC2D2A, CCBE1, CCDC141, CCDC146, CCDC148, CCDC150, CCDC178, CCDC179, CCDC34, CCDC39, CCDC50, CCDC85A, CCN1, CCN2, CCN4, CCND2, CCPG1, CCSER1, CCZ1, CD109, CD151, CD36, CD37, CD46, CD47, CD55, CD96, CD99, CDC42EP3, CDC42EP5, CDH11, CDH13, CDH15, CDH23, CDH4, CDKL2, CDKL5, CDKN1A, CDON, CEACAM1, CEBPB, CEBPG, CECR2, CELF2, CELSR1, CEP112, CEP164, CEP41, CEP63, CEP89, CEP95, CERS3, CERS6, CFAP20DC, CFAP210, CFAP44, CFAP69, CFI, CFL2, CHAMP1, CHD3, CHD7, CHL1, CHN1, CHRM3, CHRNA1, CHRNB1, CHRND, CHRNG, CHSY3, CIP2A, CKB, CKM, CLDN18, CLIC1, CLIP1, CLIP4, CLMP, CLSTN2, CLVS1, CMTM8, CMYA5, CNBP, CNKSR3, CNMD, CNN2, CNN3, CNOT6L, CNTLN, CNTN4, CNTN5, CNTN6, CNTNAP1, CNTNAP3, CNTNAP3B, CNTNAP4, CNTNAP5, COA4, COBL, COBLL1, COG2, COL11A1, COL11A2, COL12A1, COL13A1, COL14A1, COL15A1, COL19A1, COL1A1, COL1A2, COL21A1, COL22A1, COL23A1, COL24A1, COL26A1, COL28A1, COL2A1, COL4A1, COL4A2, COL4A5, COL4A6, COL5A1, COL5A2, COL5A3, COL6A1, COL6A2, COL6A3, COL9A1, COLEC12, COMMD3, COQ8A, CORIN, COX5B, COX7A2L, COXFA4L2, CPA6, CPAMD8, CPAP, CPEB1, CPEB4, CPNE4, CPT1A, CRABP1, CRACD, CREB5, CRIM1, CRISPLD1, CRYAB, CRYL1, CSGALNACT1, CSMD1, CSMD2, CSMD3, CSNK1A1, CSRNP3, CSRP2, CTDNEP1, CTH, CTNND2, CTSC, CUEDC1, CUTC, CUX1, CUX2, CXCL12, CXXC4, CXXC5, CYB5R1, CYP1B1, CYP27C1, CYP39A1, CYREN, CYRIA, DAB2, DACH1, DACT3, DAG1, DAP, DAP3, DCBLD1, DCC, DCHS1, DCLK1, DCLRE1C, DCX, DDHD1, DDIT3, DDIT4, DDR2, DDX24, DENND1B, DENND2B, DENND6B, DES, DGKB, DGKH, DGKI, DHCR24, DHRS7B, DHX32, DIP2C, DIPK2A, DISC1, DIXDC1, DKK2, DLC1, DLG2, DLG5, DLGAP2, DLK1, DLL1, DMD, DMGDH, DMRT2, DNAH14, DNAH17, DNAH7, DNAJB9, DNAJC5, DNER, DNM1, DNM3, DOCK1, DOCK4, DOCK5, DOCK9, DPF3, DPP6, DPPA4, DPYD, DPYSL5, DR1, DRC11, DSCAM, DSCAML1, DSE, DST, DSTN, DTNA, DTNB, DTX3, DTX4, DUSP14, DUSP5, DYSF, EAF2, EBF1, EBF2, EBF3, EBF4, ECT2, EDNRA, EDNRB, EEF1AKMT1, EEIG1, EEPD1, EFNA5, EFNB2, EFR3B, EGF, EGFL6, EGFLAM, EGFR, EGLN3, EGR1, EGR3, EHBP1, EHBP1L1, EIF4E2, EIF4EBP1, ELAVL2, ELAVL3, ELAVL4, ELMOD1, ELN, ELOVL2, ELOVL6, EMC10, EMID1, EMILIN1, EMILIN2, EML4, EML5, EMP1, EMP2, ENO2, ENO3, ENPEP, ENPP1, ENTPD7, ENTREP1, EPB41L4A, EPHA3, EPHA4, EPHA7, EPHB4, EPM2A, EPN2, EPYC, ERBB3, ERBB4, ERC2, ERCC1, ERG, ERMAP, ERN1, ERRFI1, ESR1, ESR2, ETS1, ETV5, EXOSC6, EXPH5, EXT1, EYA1, EYA2, EZH1, FADS1, FADS3, FAF2, FAM114A1, FAM151A, FAM151B, FAM20A, FAM219A, FAM227B, FAM76A, FANCB, FANCL, FAP, FARP1, FASTKD1, FAT4, FBLIM1, FBLN2, FBLN5, FBN1, FBN2, FBN3, FBP2, FBXL12, FBXL13, FBXL14, FBXL20, FBXL7, FBXO16, FBXO24, FBXO32, FCHSD2, FDFT1, FDPS, FEM1B, FERMT2, FEZ1, FGD1, FGD4, FGD6, FGF1, FGF10, FGF12, FGF13, FGF14, FGF7, FGF9, FGFR4, FHL3, FHOD1, FHOD3, FIGN, FKBP5, FLACC1, FLI1, FLNB, FLRT2, FMN1, FMN2, FMNL2, FMNL3, FNBP1, FNBP1L, FOS, FOSB, FOXN2, FOXO1, FOXO3, FOXO6, FOXP1, FOXP4, FRAS1, FREM2, FRMD4A, FRMD5, FRMD8, FRMPD1, FRMPD4, FRY, FRZB, FSAF1, FST, FSTL1, FSTL3, FSTL4, FTH1, FUT2, FUT8, FUT9, FXYD6, FZD3, FZD4, GAB1, GAB2, GABBR2, GABRA2, GABRB3, GABRE, GADD45A, GALNT10, GALNT13, GALNT8, GAREM1, GARNL3, GARS1, GAS2, GATA6, GATAD1, GATM, GBE1, GBP1, GCLC, GCNA, GCNT1, GDAP1, GDF15, GEM, GFOD1, GFPT1, GFPT2, GJC1, GK5, GLCE, GLI2, GLI3, GLIPR1L1, GLIS1, GLIS3, GLRA2, GNAL, GNAQ, GOLGA8A, GOLPH3L, GOPC, GOT1, GP6, GPAT3, GPC2, GPC3, GPC4, GPC6, GPM6A, GPM6B, GPNMB, GPR137B, GPR137C, GPR158, GPR176, GPR18, GPR180, GPR82, GPRC5B, GPT2, GRAMD1B, GRAMD1C, GRB2, GREB1L, GREM2, GRIA2, GRIA4, GRID2, GRIK3, GRIN2B, GRIP1, GRIP2, GRK5, GRM5, GRM8, GSG1L, GSTM2, GSTO1, GUCY1A1, GUCY1A2, GULP1, GXYLT2, HAPLN1, HAS2, HDAC9, HECW2, HEG1, HELB, HEPH, HEPHL1, HERPUD1, HES1, HES6, HHAT, HIC1, HIP1R, HIVEP1, HIVEP2, HMCN1, HMGA2, HMGCR, HMGCS1, HOXA3, HOXC4, HOXC6, HOXC8, HOXC9, HOXD3, HPSE2, HR, HS6ST1, HS6ST3, HSD17B11, HSD17B14, HSP90B1, HSPA12A, HSPA12B, HSPA9, HSPB3, HSPG2, HSPH1, HTR7, HUNK, HYOU1, IARS1, ID1, ID4, IDH3A, IDI1, IER2, IFI16, IFNAR2, IFNGR2, IFT122, IFT25, IFT56, IFT57, IFT88, IGF2BP3, IGFBP2, IGFBP3, IGFBP5, IGFBP7, IGFN1, IGLON5, IGSF3, IKBKB, IL11RA, IL12RB2, IL13RA1, IL17RD, IL1RAP, IL1RAPL1, IL1RAPL2, IL32, IL7, INHBA, INPP1, INPP4B, IPCEF1, IQCJ-SCHIP1, IQCN, IRAG1, ISCA1, ISLR, ISM1, ITGA5, ITGA7, ITGA9, ITGB6, ITGB8, ITIH5, ITM2A, ITM2C, ITPR1, ITPR2, ITPRIP, ITSN1, JAM2, JAM3, JARID2, JDP2, JMY, JPH1, JPH2, JSRP1, JTB, JUN, JUNB, JUND, JUP, KALRN, KANK2, KANK4, KAT6B, KATNAL1, KAZN, KCNB2, KCNC1, KCND2, KCND3, KCNE4, KCNH7, KCNH8, KCNIP4, KCNK1, KCNK2, KCNMB4, KCNN2, KCNQ5, KCTD1, KCTD12, KCTD16, KCTD8, KDELR3, KDM4C, KEAP1, KHDRBS3, KIAA0408, KIAA1217, KIAA1549L, KIF13B, KIF18A, KIF1A, KIF21A, KIF24, KIF26B, KIF3C, KIF5B, KIRREL1, KLF12, KLF2, KLF5, KLF6, KLF7, KLHDC10, KLHDC8A, KLHL13, KLHL15, KLHL24, KLHL31, KLHL41, KLHL5, KREMEN1, KREMEN2, KRT10, KY, L1TD1, L3MBTL3, LAMA3, LAMA4, LAMA5, LAMB1, LAMC3, LARGE1, LARP1B, LARP4, LARP6, LARS1, LBH, LDB2, LDB3, LDLR, LDLRAD4, LECT2, LGR4, LHFPL2, LHFPL3, LHFPL6, LIFR, LIMA1, LIMD2, LIN28B, LIN7A, LINGO2, LMNA, LMNTD1, LMO4, LMO7, LMOD1, LMOD3, LNPK, LNX1, LONRF2, LOXL2, LPIN2, LPP, LRFN5, LRIF1, LRIG3, LRP1B, LRP2BP, LRRC17, LRRC37B, LRRC39, LRRC3B, LRRC49, LRRC4C, LRRC8D, LRRIQ1, LRRK2, LRRN2, LRRTM3, LRRTM4, LRTM1, LSAMP, LSS, LTBP1, LTBP3, LUM, LURAP1L, LYPD6, LYPD6B, LZTS1, MAGI1, MAGI2, MAMLD1, MAMSTR, MAN1A1, MAN1C1, MAP1B, MAP2K6, MAP3K1, MAP3K5, MAP4K1, MAP6, MAPT, MARCHF1, MARCHF3, MARK1, MARK3, MARS1, MAST4, MATN1, MB21D2, MBNL1, MCC, MCEE, MCF2L2, MCL1, MCTP1, MCTP2, MCUB, MDGA1, MDGA2, MDK, ME1, MECOM, MECR, MEF2C, MEGF11, MEGF6, MEIS1, MEIS2, MEOX1, MEOX2, MERTK, MET, METRN, MFAP2, MFAP4, MFGE8, MFSD11, MGAT3, MGAT4C, MGMT, MGP, MICAL1, MIGA1, MINDY4, MIS12, MIS18BP1, MITF, MIX23, MKRN3, MKX, MLF1, MLIP, MLXIPL, MME, MMP14, MMP16, MN1, MOB3B, MOK, MORC4, MOSPD1, MOXD1, MPC1, MPHOSPH6, MPPED2, MPZL1, MRC2, MRLN, MROH7, MROH9, MRPL57, MRPS21, MRS2, MSMO1, MSR1, MSRB3, MTA3, MTCL3, MTERF4, MTG1, MTHFD1L, MTHFD2, MTHFD2L, MTMR10, MTMR11, MTMR7, MTUS1, MTUS2, MUTYH, MVD, MXRA5, MYADM, MYBPC1, MYBPC2, MYBPH, MYH10, MYH15, MYH3, MYH8, MYH9, MYL1, MYL11, MYL12A, MYL4, MYLK4, MYO18B, MYO1B, MYO5B, MYOG, MYOM1, MYOM3, MYOT, MYOZ2, MYPN, MYT1L, N4BP2, N4BP2L1, N4BP2L2, NAALAD2, NAB1, NADK2, NALF1, NAV1, NAV2, NAV3, NCALD, NCAM2, NCAPG, NCAPG2, NCKAP5, NCOA7, NDRG1, NDST4, NDUFA10, NDUFA5, NDUFAF4, NDUFB9, NEB, NEBL, NECTIN1, NECTIN2, NECTIN3, NEDD4, NEDD9, NEFM, NEK6, NELL1, NEXMIF, NFASC, NFATC1, NFATC2, NFE2L3, NFIA, NFIB, NFIC, NFIL3, NFX1, NHS, NHSL2, NIBAN1, NIFK, NIPAL2, NIPSNAP1, NKAIN1, NKAIN4, NKAPD1, NKD1, NKD2, NLGN1, NLGN2, NLGN4X, NMNAT2, NMRK1, NOAZFP, NOL3, NOP16, NOPCHAP1, NOS1AP, NOTCH2, NOX4, NPAS2, NPAS3, NPNT, NPR3, NR4A3, NRBF2, NRBP2, NRCAM, NRG1, NRG2, NRG3, NRK, NRL, NRP2, NRXN1, NSG2, NSUN4, NTM, NTNG1, NTRK2, NTRK3, NUAK1, NUCB2, NUDCD2, NUF2, NUP210L, NUP98, NUPR1, NUSAP1, NVL, NXPH1, NXPH2, NYNRIN, OAF, OAT, OGDH, OGFRL1, OGN, OGT, OLFM2, OLFML3, ONECUT2, OPCML, ORAI2, ORC6, OSBPL5, OSBPL6, OTUD7A, OXCT1, OXR1, P2RY14, P3H2, P4HA2, PAAF1, PAGR1, PAK1, PALLD, PALMD, PAMR1, PAPSS2, PARD3, PARD6G, PARM1, PARP16, PARP9, PARVA, PAWR, PAX2, PAX3, PAX7, PAX9, PBX1, PBX4, PC, PCBP3, PCDH11X, PCDH17, PCDH18, PCDH7, PCDH9, PCGF5, PCK2, PCLO, PCNP, PCOLCE, PCOLCE2, PCSK2, PCSK5, PCSK6, PCSK7, PDE1C, PDE3B, PDE4B, PDE4DIP, PDE8B, PDE9A, PDGFA, PDGFRA, PDGFRL, PDIA5, PDLIM3, PDLIM4, PDS5B, PDZD2, PDZRN3, PDZRN4, PEAR1, PEG10, PELI1, PER1, PER3, PEX2, PEX5L, PFKP, PGBD5, PGPEP1, PGRMC1, PGRMC2, PHACTR3, PHGDH, PHKA1, PHKG1, PHLDB2, PHLPP1, PHYHIPL, PI15, PIEZO1, PIEZO2, PIGC, PIK3R1, PIK3R3, PINX1, PIP4K2B, PITPNC1, PITPNM2, PITX2, PKHD1, PKIA, PKP2, PLA2G4A, PLA2G4C, PLAC1, PLAC9, PLAGL1, PLCB1, PLCB4, PLCXD1, PLD5, PLEKHA5, PLEKHA7, PLEKHG2, PLEKHH1, PLEKHH2, PLGRKT, PLOD1, PLPP1, PLPPR1, PLXDC1, PLXDC2, PLXNA2, PLXNA4, PM20D1, PMEPA1, PMF1, PNMA2, PNN, PNPLA3, POLD3, POLE, POLE2, POPDC1, PPARD, PPARG, PPARGC1B, PPFIA4, PPIB, PPM1E, PPM1L, PPP1R14C, PPP1R3B, PPP1R3C, PPP1R3E, PPP2R5A, PPP3CA, PRDM16, PRDM6, PRDM8, PRDX6, PREX2, PRICKLE1, PRICKLE2, PRKAA2, PRKAB2, PRKAR1B, PRKCA, PRKCB, PRKCE, PRKD1, PRKG2, PRLR, PRMT8, PROM1, PROX1, PRPSAP1, PRR16, PRRX1, PRRX2, PRUNE2, PSAT1, PSIP1, PSMD11, PSMD8, PSTPIP2, PTBP3, PTCH2, PTGFR, PTGFRN, PTH1R, PTK7, PTN, PTP4A2, PTPN12, PTPN13, PTPN2, PTPRG, PTPRM, PTPRN2, PTPRO, PTPRT, PTPRZ1, PTX3, PURA, PURB, PURG, PWWP3B, PXK, PXYLP1, PZP, QKI, R3HDM2, RAB11A, RAB23, RAB27A, RAB31, RAB3C, RAB8B, RABGAP1L, RAD18, RAD51B, RAI14, RALGDS, RALYL, RAP1GAP2, RAPGEF2, RAPGEF4, RAPSN, RASGRF2, RASSF4, RASSF8, RAVER2, RBFOX1, RBFOX2, RBL1, RBM19, RBM20, RBM24, RBMS3, RBPMS, RCBTB2, REC8, RECK, REEP1, REEP5, RELN, REPS2, RETREG1, REXO2, RFTN2, RFX3, RGMA, RGS2, RGS20, RHBDL3, RHD, RHOJ, RHOU, RHPN2, RIC3, RIF1, RIMBP2, RIMS2, RIMS4, RIN3, RIOK2, RIPK2, RIPOR1, RMND1, RND3, RNF123, RNF144B, RNF150, RNF157, RNF175, RNF180, RNF212, RNPC3, RNPS1, ROBO1, ROBO2, ROCK2, ROR1, ROR2, RORA, RPGRIP1L, RPL36AL, RPS27L, RPS6KA6, RRAGD, RRP12, RSF1, RSKR, RSL1D1, RSPO2, RSU1, RTL8C, RTN1, RTN3, RUNX1, RUNX1T1, RYR1, RYR2, S100B, S1PR3, SALL3, SAMD14, SAMD3, SAMD5, SAR1B, SARM1, SARS1, SASH1, SATB2, SATL1, SAXO1, SCARA3, SCN1A, SCN3A, SCN3B, SCN7A, SCN8A, SCN9A, SCO1, SCRN1, SCUBE1, SDK1, SEC16B, SEC61G, SEL1L, SEL1L3, SEMA3A, SEMA5A, SEMA5B, SEPTIN11, SEPTIN4, SEPTIN6, SEPTIN9, SERGEF, SERPINB6, SERPINE2, SERPINI1, SESN2, SESN3, SETBP1, SETD7, SETDB1, SEZ6L, SFI1, SFMBT2, SFRP1, SGCA, SGCD, SGTB, SH2D3C, SH3D19, SH3KBP1, SH3PXD2B, SH3RF1, SHANK2, SHC1, SHC3, SHISA6, SHISA9, SHMT1, SHROOM2, SHROOM4, SHTN1, SIGIRR, SIM2, SIMC1, SIPA1L1, SIX4, SKAP2, SKP2, SLAIN1, SLC15A2, SLC15A4, SLC16A10, SLC16A2, SLC16A7, SLC19A2, SLC1A2, SLC1A3, SLC22A23, SLC24A2, SLC24A3, SLC25A37, SLC25A4, SLC25A43, SLC29A1, SLC2A1, SLC2A3, SLC33A1, SLC35F1, SLC35F4, SLC38A4, SLC39A14, SLC40A1, SLC41A1, SLC41A2, SLC44A1, SLC46A3, SLC4A10, SLC5A4, SLC67A2, SLC7A1, SLC7A11, SLC7A2, SLC7A5, SLC8A3, SLC9A9, SLF2, SLFN11, SLFN5, SLIT1, SLIT3, SMAD5, SMAD6, SMARCA1, SMARCA2, SMIM10L1, SMIM36, SMPX, SMYD1, SNAI3, SNAP25, SNAP91, SNCAIP, SNORC, SNTB2, SNTG1, SNX10, SNX18, SNX25, SNX30, SORBS1, SORBS2, SORCS1, SORCS3, SOX4, SOX5, SOX6, SP100, SPACA6, SPAG1, SPAG17, SPARCL1, SPATA13, SPATS2L, SPDYE18, SPEF2, SPIRE1, SPOCK1, SPON1, SPRED1, SPSB1, SPSB4, SPTB, SPTBN4, SQLE, SQSTM1, SRGAP1, SRGAP3, SRL, SRPK3, SRPRB, SRPX, SRRM1, SRRM2, SRRM3, SRRM4, SRSF1, SSBP3, SSC4D, SSUH2, ST3GAL2, ST3GAL5, ST3GAL6, ST6GAL2, ST6GALNAC3, ST6GALNAC5, ST8SIA2, ST8SIA5, ST8SIA6, STAC3, STARD13, STARD4, STARD7, STARD8, STARD9, STEAP2, STK32B, STMN2, STON2, STOX2, STRA6, STRIP2, STS, STUM, STX16, STYXL2, SUFU, SUGCT, SULF2, SULT1E1, SUMF1, SUSD1, SUSD4, SV2C, SVEP1, SVIL, SVIP, SYCP2L, SYK, SYN2, SYN3, SYNDIG1, SYNE2, SYNE3, SYNGAP1, SYNPO2, SYPL2, SYT1, SYT10, SYT11, SYTL2, SYTL3, TAC1, TACR1, TAF1D, TAF4B, TAFA1, TAFA2, TAFA5, TAGLN, TBC1D20, TBC1D2B, TBC1D32, TBC1D8, TBC1D8B, TBCD, TBL1X, TBX18, TBX2, TBX3, TCEA1, TCEA3, TCF4, TCF7L1, TCF7L2, TEAD2, TEAD4, TECR, TEK, TENM3, TENM4, TERF2IP, TES, TET2, TEX264, TGFB1I1, TGFB2, TGFBI, TGFBR3, THBS1, THBS2, THBS3, THEM4, THRB, THSD4, THSD7A, THSD7B, TIAM1, TIMM8B, TIMM9, TIMP2, TLCD2, TLE1, TLE4, TLL1, TLN2, TMED2, TMEFF2, TMEM127, TMEM132B, TMEM132D, TMEM135, TMEM14A, TMEM167A, TMEM170B, TMEM176B, TMEM178B, TMEM192, TMEM220, TMEM232, TMEM233, TMEM267, TMEM38A, TMEM44, TMEM67, TMOD1, TMPRSS15, TMTC1, TMTC2, TMTC4, TNC, TNFAIP8, TNFRSF12A, TNMD, TNNC1, TNNC2, TNNI1, TNNI2, TNNT1, TNNT2, TNNT3, TNRC18, TNS3, TNXB, TOP6BL, TOX, TOX3, TP53, TP53I3, TP53INP1, TP63, TPCN1, TPD52, TPD52L1, TPM1, TPM4, TPRG1, TPST1, TRABD2B, TRAF5, TRDN, TRIB3, TRIM5, TRIM54, TRIM55, TRIM56, TRIM66, TRIM72, TRIM9, TRIOBP, TRPA1, TRPC1, TRPC4, TRPC7, TRPS1, TSBP1, TSEN54, TSHZ1, TSHZ2, TSPAN13, TSPAN18, TSPAN5, TSPAN7, TSPYL4, TTC21A, TTC23L, TTC28, TTC39C, TTC6, TTC8, TTLL11, TTLL7, TTN, TTYH3, TUBA1A, TUBB2B, TUBD1, TUG1, TUSC3, TWIST1, TWIST2, TXLNB, TXNDC16, TXNIP, UBASH3B, UBE2D1, UBE2J1, UCK2, UFM1, ULK2, UNC13C, UNC45B, UNC5C, UNC5D, UNC79, UNC80, UPP2, UQCC1, UQCRFS1, UQCRH, USO1, USP53, UST, UTP23, UTRN, VAV2, VAV3, VCAM1, VCAN, VCL, VEGFA, VGLL2, VGLL3, VGLL4, VIM, VIPR2, VSIG10L2, VSTM4, VWC2, VWCE, WARS1, WASF1, WDHD1, WDR86, WDR90, WHRN, WIF1, WIPF3, WLS, WNT11, WNT5A, WNT5B, WSCD1, WT1, WWC1, XBP1, XIRP2, XKR4, XPOT, XYLT1, YAE1, YAP1, YARS1, YPEL5, YWHAZ, ZBED8L, ZBTB18, ZBTB20, ZBTB24, ZBTB7C, ZC3HC1, ZDHHC14, ZDHHC2, ZDHHC8, ZEB1, ZEB2, ZFHX2, ZFHX3, ZFHX4, ZFP36, ZFYVE28, ZGPAT, ZHX1, ZIC1, ZIC2, ZIC4, ZMAT3, ZNF100, ZNF141, ZNF146, ZNF189, ZNF274, ZNF320, ZNF385B, ZNF385D, ZNF420, ZNF438, ZNF462, ZNF521, ZNF536, ZNF540, ZNF555, ZNF561, ZNF608, ZNF618, ZNF622, ZNF623, ZNF639, ZNF680, ZNF701, ZNF717, ZNF730, ZNF766, ZNF770, ZNF780B, ZNF800, ZNF804A, ZNF804B, ZNF827, ZNF846, ZNF852, ZRANB2, ZYX
